Paper: PMC8307920
Gene lists read by software from the paper's tables and supplementary files (Rummagene). Names were converted to human gene symbols, whatever the organism studied; row order is not kept.

Column: cells-10-01754.nxml--Primer_Name
Caption: Sirt1, and DNMT1. All primers used (Thermo Scientific, Waltham, MA, USA) are described in **Table 1**  Primer sequencesOCT4SOX2NanogSIRT1DNMT1p53p21 (WAF1/CIP)BAXGAPDH
Genes (6): BAX, DNMT1, GAPDH, POU5F1, SIRT1, SOX2
